Paper: PMC8287784
Gene lists read by software from the paper's tables and supplementary files (Rummagene). Names were converted to human gene symbols, whatever the organism studied; row order is not kept.

Column: v1.xml-Table_1-Target_antigen
Genes (6): CD22 CD33 ERBB2 TACSTD2 TNFRSF17 TNFRSF8
